Paper: PMC10927503 (part 1 of 2)
Source: Rummagene, which extracts columns of genes from supplementary tables. Genes are given as human symbols even where the study used another organism, and not in the table's order.

Column: pnas.2312150121.sd04.xls-correlated_to_MHC-The_correlation_coefficient_between_MHC_class_II_and_genes
Genes (15): C1QA C1QB C1QC CD74 CD83 CORO1B DNAJB1 EPB41L2 FOSB FXYD6 GPR183 PLVAP PRDX2 REL SELENOP

Column: pnas.2312150121.sd04.xls-Mono_TCseq-The_DEGs_clusters_across_infection_progress_in_monocytes_by_TCseq
Genes (1921): ABCA1 ABCC5 ABHD12 ABHD17B ABHD2 ABLIM1 ABRACL ACER3 ACOD1 ACOT13 ACP1 ACP5 ACSL1 ACTB ACTG1 ACTR2 ADA ADAM19 ADAR ADCY7 ADD3 ADGRE1 ADGRE5 ADGRG1 ADM ADNP ADORA2A ADPRH ADRM1 AEBP2 AFF3 AFF4 AGO4 AHI1 AHNAK AHR AIF1 AIMP1 AKAP13 AKAP17A AKAP8L AKAP9 AKR1A1 AKT1 ALCAM ALDH9A1 ALOX5AP AMPD3 ANAPC11 ANAPC16 ANG ANGEL2 ANKFY1 ANKHD1 ANKRD10 ANKRD11 ANKRD12 ANKRD28 ANKRD33B ANKRD42 ANKRD44 ANO6 ANP32A ANP32B ANTXR2 ANXA1 ANXA2 ANXA5 AP1S2 AP2A2 AP3S1 APAF1 APBB1IP APC APH1A APP ARCN1 AREG ARF3 ARG2 ARGLU1 ARHGAP25 ARHGAP26 ARHGAP6 ARHGDIA ARHGDIB ARHGEF18 ARHGEF2 ARID4A ARID4B ARID5B ARL14EP ARL15 ARL5B ARL6IP1 ARL8B ARMCX3 ARPC1B ARPC3 ARPC4 ARPP19 ARRB2 ARRDC2 ARRDC3 ARRDC4 ARSG ASAH1 ASAP1 ASH1L ASRGL1 ATAD1 ATF3 ATF4 ATF7IP ATG101 ATG16L2 ATG2A ATL3 ATOX1 ATP11A ATP13A3 ATP2B1 ATP5F1A ATP5F1B ATP5F1C ATP5F1E ATP5IF1 ATP5MC2 ATP5MC3 ATP5ME ATP5MF ATP5MG ATP5MK ATP5PF ATP6AP1 ATP6V0B ATP6V1B2 ATP6V1E1 ATP8A1 ATRX ATXN7L3B AZIN1 B3GNT2 B4GALNT1 B4GALT5 BACH1 BAG1 BAG3 BANF1 BANK1 BATF3 BAZ1A BAZ2B BBC3 BBX BCAP31 BCL2 BCL2A1 BCL2L11 BCL6 BCLAF1 BDP1 BHLHE40 BID BIRC3 BIRC6 BLVRA BLVRB BMP2K BNIP2 BNIP3L BOD1L1 BOLA2B BPTF BRAF BRD10 BRD2 BRI3 BRWD1 BSG BST2 BTBD19 BTBD7 BTF3 BTG2 BTG3 BUD23 C1GALT1 C1QA C1QB C1QC C2 C3AR1 CACYBP CALCRL CALM1 CALM2 CALM3 CALR CAMTA2 CANX CAPG CAPNS1 CAPRIN1 CAPZB CARD9 CASS4 CBL CBX4 CCDC117 CCDC25 CCDC50 CCDC69 CCDC82 CCDC88A CCDC9 CCL14 CCL4 CCL5 CCND3 CCNDBP1 CCNG1 CCNG2 CCNI CCNL2 CCNT2 CCNYL1 CCPG1 CCR1 CCR7 CCRL2 CCT2 CCT3 CCT7 CD14 CD163 CD164 CD2 CD247 CD274 CD300LF CD37 CD3E CD3G CD40 CD44 CD46 CD52 CD55 CD5L CD63 CD68 CD74 CD81 CD83 CD84 CD86 CD8A CD9 CD99 CDA CDC14A CDC26 CDC40 CDC42 CDC42SE1 CDC5L CDIPT CDK12 CDK13 CDK5R1 CDKN1A CDKN1B CDV3 CEBPB CEBPD CEBPZ CELF1 CEP350 CERT1 CFD CFDP1 CFLAR CFP CGAS CGGBP1 CHCHD2 CHD2 CHD3 CHD4 CHD7 CHD8 CHIC2 CHMP5 CHRNB2 CHSY1 CIITA CINP CIRBP CISD2 CITED4 CKS2 CLEC2B CLEC4E CLINT1 CLK4 CLN5 CLTC CMPK2 CMTM6 CMTM7 CNBP CNDP2 CNIH4 CNOT6L CNP COLGALT1 COPB1 COPG1 COPS9 COQ10A COQ10B CORO1A CORO1B CORO1C COTL1 COX17 COX5B COX6A1 COX6B1 COX6C COX7A2 COX7C COXFA4 CPEB2 CPEB4 CPNE3 CPSF6 CREB1 CREBBP CREBRF CREBZF CREG1 CREM CRTAM CRY1 CSDE1 CSF1 CSF1R CSF3R CSGALNACT2 CSNK1A1 CSNK2A1 CSNK2A2 CSRNP1 CSRNP2 CSTB CTCF CTNNB1 CTNND1 CTSC CTSH CTSS CTSW CTSZ CTTNBP2NL CUL1 CXCL10 CXCL16 CXCL2 CXXC1 CYBRD1 CYCS CYFIP2 CYLD CYRIA CYRIB CYSTM1 CYTH1 CYTH2 DAD1 DARS1 DAXX DAZAP1 DBI DCAF11 DCAF8 DCTN2 DDA1 DDIT3 DDIT4 DDOST DDRGK1 DDX17 DDX21 DDX39B DDX3X DDX46 DDX5 DDX60 DEDD DEDD2 DEF6 DEK DENND4A DENND5A DEPTOR DGKE DGKZ DHRS11 DHRS3 DHX36 DHX58 DHX9 DIAPH1 DNAJA2 DNAJA4 DNAJB1 DNAJB4 DNAJB9 DNAJC13 DNAJC2 DNASE1L1 DNASE2 DNTTIP2 DOCK10 DOCK4 DOCK8 DOK2 DPYSL2 DRAM2 DSE DTX2 DTX3 DTX3L DUSP16 DUSP2 DUSP28 DUSP5 DUT DYNLL1 DYNLL2 DYRK1A EBI3 ECE1 ECM1 EDF1 EEF1A1 EEF1AKMT1 EEF1B2 EEF1D EEF1G EEF2 EFHD2 EGR1 EHBP1L1 EHD4 EID3 EIF1 EIF2AK2 EIF2S2 EIF3A EIF3D EIF3E EIF3F EIF3G EIF3H EIF3J EIF3K EIF3M EIF4A2 EIF4B EIF4E EIF4EBP1 EIF4G1 EIF4G2 EIF4H EIF5 EIF5A EIF5B EIF6 ELK4 ELL ELMO1 ELOB ELOC EMC6 EMD EMILIN2 EML4 EMP3 ENO1 ENPP4 ENTPD4 EPB41 EPB41L2 EPC1 EPHB6 EPSTI1 EREG ERH ERP44 ESCO1 ESD ESYT1 ETF1 ETHE1 ETS1 ETV3 ETV6 EVL EWSR1 EXOC4 EZR F13A1 FABP5 FADD FADS3 FAM107B FAM110A FAM111B FAM120A FAM199X FAM204A FAM43A FAM76A FAM78A FAM91A1 FAU FBXL20 FBXL5 FBXO33 FBXO34 FBXO6 FBXW11 FBXW7 FCER1A FCF1 FCGR1A FCGR3A FCGRT FCHSD2 FCN1 FGD4 FGL2 FKBP11 FKBP1A FKBP5 FLI1 FLII FLNA FLOT1 FMNL1 FNBP1 FNBP4 FNDC3A FNIP1 FOLR1 FOS FOSB FOSL2 FOXN2 FOXN3 FOXP1 FOXS1 FRG1 FRYL FUBP1 FUNDC1 FXR1 FXYD5 FXYD6 FYB1 FYN G3BP1 G6PD GABARAP GABPA GADD45A GADD45B GADD45G GAPDH GATA3 GATAD2B GBA1 GCC2 GDI1 GEMIN7 GFOD1 GGH GGNBP2 GGPS1 GGTA1 GIMAP1 GIMAP4 GIMAP5 GIMAP6 GIMAP7 GIT2 GLG1 GLMP GLO1 GLRX GLRX2 GLRX3 GLS GLUL GM2A GMFG GMPR GNA13 GNA15 GNAI2 GNAI3 GNAS GNG2 GNLY GNS GOLGA2 GOLGA4 GOLGB1 GOLM1 GON4L GPATCH8 GPBP1 GPCPD1 GPD1L GPI GPR108 GPR137B GPR171 GPR183 GPR31 GPR35 GPR65 GPR82 GPR84 GPSM3 GPX1 GPX4 GRK2 GRK3 GRN GSAP GSE1 GTF2B GUK1 GYG1 GZMM H2AZ1 H3-3A HBEGF HBP1 HCAR2 HCFC1 HCK HCLS1 HCST HDAC1 HDAC7 HDLBP HECA HECTD1 HERC1 HERC5 HERC6 HERPUD1 HEXIM1 HIGD2A HINT1 HIP1R HIPK3 HIVEP2 HK1 HK3 HLX HMGB1 HMGN2 HMGN3 HMGXB4 HMOX1 HNMT HNRNPA0 HNRNPA1 HNRNPA3 HNRNPAB HNRNPD HNRNPDL HNRNPH1 HNRNPH2 HNRNPL HNRNPLL HNRNPM HNRNPR HNRNPU HOOK3 HPCAL1 HPGD HPRT1 HSBP1 HSH2D HSP90AA1 HSP90AB1 HSP90B1 HSPA13 HSPA4 HSPA5 HSPA6 HSPA8 HSPD1 HSPE1 HSPH1 HYOU1 ICAM1 ICOSLG ID2 IDH2 IDH3G IER2 IER5 IER5L IFI44L IFI6 IFIH1 IFIT1 IFIT2 IFIT3 IFITM1 IFITM3 IFNAR2 IFNGR1 IFRD1 IGSF6 IK IKZF1 IKZF2 IKZF3 IL10RA IL12RB2 IL18 IL18BP IL1A IL1B IL1RAP IL2RB IL2RG IL4R ILF3 IMMP2L ING2 INO80 INPP5D IPCEF1 IQGAP1 IQGAP2 IQSEC1 IRAK2 IRF1 IRF2 IRF2BP2 IRF3 IRF7 IRF8 ISCA1 ISCU ISG15 ISG20 IST1 ITGA4 ITGAD ITGAX ITGB1 ITGB7 ITM2B ITPR2 ITSN2 IVNS1ABP JAG1 JAK1 JAK2 JARID2 JCHAIN JDP2 JMJD1C JMY JOSD1 JPT1 JUN JUNB JUND KARS1 KAT6A KAT6B KCNA3 KCNJ15 KCTD12 KDELR1 KDELR2 KDM6B KDM7A KDSR KHNYN KHSRP KIF2A KIF5B KIT KLF10 KLF2 KLF6 KLHL8 KMT2A KMT2C KMT2E KRAS KTN1 KYNU L1TD1 LACTB LAMP1 LAMP2 LAMTOR2 LAMTOR4 LAP3 LAPTM4A LAPTM5 LARP1 LARP7 LASP1 LAT LAT2 LAX1 LCK LCN2 LCORL LCP2 LENG8 LFNG LGALS1 LGALS3 LGALS3BP LGALS8 LGALS9 LGMN LIG3 LIMD2 LIMS1 LIN7A LIPA LITAF LMNA LMNB1 LMO2 LMO4 LONRF3 LPGAT1 LPIN1 LRCH3 LRMDA LRRC8D LRRFIP1 LSM12 LSM2 LSM6 LSP1 LTB LTC4S LTF LTV1 LY6E LY9 LYN LYST LYZ MACF1 MAD2L2 MAF1 MAFB MAFF MAGOH MALT1 MAML2 MAN2B1 MANF MAP1LC3A MAP2K2 MAP2K3 MAP3K1 MAP3K2 MAP3K3 MAP3K5 MAP3K8 MAP4K1 MAPK14 MAPK6 MAPRE2 MARCKS MARCO MAST3 MAT2B MATR3 MAX MBIP MBNL1 MBNL3 MCEMP1 MCL1 MDM4 ME3 MED1 MED13L MEF2A MEF2C MEFV METTL23 MFAP1 MFSD1 MFSD6 MGAT1 MGAT4A MGAT4B MIB1 MIF MIS18BP1 MISP3 MITF MKNK2 MLLT10 MLLT6 MMP9 MOB1B MOB3A MORC3 MOV10 MPC1 MPHOSPH8 MRNIP MRPL12 MRPL32 MRPL33 MRPL42 MRPL55 MRPL57 MRPS6 MRTFA MS4A2 MS4A7 MSL3 MT-ATP6 MT-CO1 MT-CO2 MT-CO3 MT-CYB MT-ND1 MT-ND2 MT-ND3 MT-ND4 MT-ND4L MT-ND5 MT-ND6 MTCH1 MTPN MX1 MX2 MXD1 MYADM MYH9 MYL6 MYLIP MYNN MYO1F MYSM1 N4BP1 N4BP2L2 NAA50 NACA NADK NAGK NAP1L1 NAT9 NBEAL1 NBN NCKAP1L NCOA2 NCOA4 NCOR1 NDEL1 NDFIP2 NDUFA1 NDUFA12 NDUFA13 NDUFA2 NDUFA3 NDUFA5 NDUFA7 NDUFAB1 NDUFB1 NDUFB10 NDUFB11 NDUFB2 NDUFB3 NDUFC1 NDUFC2 NDUFS5 NDUFS7 NDUFS8 NEDD8 NEDD9 NFAT5 NFATC2 NFE2L1 NFE2L2 NFE2L3 NFIL3 NFKB1 NFKB2 NFKBIA NFKBID NFKBIE NFKBIZ NHERF1 NIN NINJ1 NIPBL NKG7 NKTR NLRC3 NLRP3 NME2 NME3 NMI NMT1 NOCT NOL7 NOLC1 NOP56 NOP58 NOTCH2 NPC2 NPM1 NPRL2 NR1D2 NR1H3 NR3C1 NR4A2 NR4A3 NRF1 NRG1 NRIP1 NSA2 NT5C3A NT5DC2 NUCKS1 NUCLEOLIN NUDC NUDT4 NUFIP2 NUTF2 NXF1 NXPE3 OAS1 OAS2 OCIAD1 OGDH OGFRL1 OGT OPTN OS9 OSBPL11 OSBPL3 OSBPL8 OSER1 OSM OST4 OTUD1 OTULINL OXR1 P2RX5 P2RY13 PABPN1 PACS1 PADI4 PAFAH1B3 PAIP2 PAPOLA PARK7 PARP11 PARP12 PARP14 PARP8 PARP9 PARVG PBX2 PBXIP1 PCBD2 PCF11 PCGF6 PCNX1 PDCD5 PDE3B PDE4A PDE4B PDE4D PDIA3 PDIA4 PDLIM7 PDS5A PDS5B PDXK PEA15 PEBP1 PECAM1 PELI1 PER1 PES1 PET100 PFDN1 PFDN2 PFDN5 PFKFB3 PFKL PFN1 PGAM1 PGD PGLS PGM2 PHACTR1 PHF20L1 PI4K2A PIK3AP1 PIK3CG PIK3R1 PIK3R5 PIKFYVE PIM1 PIP4K2A PITPNB PITPNC1 PJA2 PKM PKN1 PKN2 PKNOX1 PLAAT3 PLAC8 PLAGL1 PLAGL2 PLAU PLCB2 PLCL2 PLD3 PLD4 PLEK PLEKHA2 PLEKHB2 PLEKHF2 PLEKHO1 PLP2 PLPP1 PLSCR1 PLVAP PLXND1 PMAIP1 PML PNISR PNN PNPLA8 PNRC1 POLD4 POLR1D POLR1F POLR2A POLR2G POLR2K POLR2L POMP POP7 POR POU2F2 PPA1 PPDPF PPFIA1 PPIA PPIB PPID PPIF PPIG PPP1CB PPP1R10 PPP1R12A PPP1R15A PPP1R15B PPP1R18 PPP1R3B PPP1R9B PPP2R2A PPP3CA PPP3CB PPP4R3A PRDM1 PRDX1 PRDX2 PRDX5 PRELID1 PRICKLE4 PRKACA PRKACB PRKAG2 PRKAR1A PRKAR2B PRKCB PRKCQ PRKD3 PRP4K PRPF38B PRPF40A PRRC2B PRRC2C PRRG4 PRXL2A PSIP1 PSMA1 PSMA2 PSMA3 PSMA4 PSMA6 PSMB2 PSMB4 PSMC1 PSMD11 PSMD14 PSME1 PSME2 PSMF1 PSMG4 PSPC1 PSTPIP1 PSTPIP2 PTAFR PTBP1 PTGER4 PTGES3 PTK2B PTMA PTMS PTP4A1 PTP4A2 PTPN1 PTPN18 PTPRCAP PTPRJ PUF60 PURA PURB PWWP2A QKI RAB10 RAB31 RAB8A RAB8B RABAC1 RABGAP1L RAC1 RAC2 RACK1 RAD23A RAD23B RAE1 RALGPS2 RALY RAN RANBP1 RAP1B RAPGEF6 RARRES1 RASA3 RASAL2 RASGEF1B RASGRP1 RASGRP2 RASSF1 RASSF2 RASSF4 RASSF5 RBBP4 RBBP6 RBM23 RBM25 RBM3 RBM39 RBM5 RBM8A RBMS1 RBMX RBPMS RCOR1 RCSD1 RDX REEP5 REL RELL1 RERE RESF1 REV3L REXO5 RFC1 RFC2 RGS1 RGS10 RGS19 RGS2 RHOC RHOF RHOG RHOH RIF1 RIGI RILPL2 RIPK1 RIPOR2 RLIM RNF115 RNF122 RNF125 RNF149 RNF168 RNF169 RNF181 RNF19A RNF19B RNF216 RNF4 RNH1 RNMT RNPC3 RNPEP RNPEPL1 RO60 ROCK1 ROCK2 ROGDI ROMO1 RORA RPGR RPL10 RPL10A RPL11 RPL12 RPL13 RPL13A RPL14 RPL15 RPL17 RPL18A RPL19 RPL21 RPL22 RPL22L1 RPL23 RPL23A RPL24 RPL26 RPL26L1 RPL27 RPL27A RPL28 RPL29 RPL3 RPL30 RPL31 RPL32 RPL34 RPL35 RPL35A RPL36 RPL36A RPL36AL RPL37 RPL37A RPL38 RPL39 RPL4 RPL5 RPL6 RPL7 RPL7A RPL8 RPL9 RPLP0 RPLP1 RPLP2 RPN1 RPN2 RPS10 RPS11 RPS12 RPS13 RPS14 RPS15 RPS15A RPS16 RPS17 RPS18 RPS19 RPS2 RPS20 RPS21 RPS23 RPS24 RPS25 RPS26 RPS27 RPS27A RPS27L RPS28 RPS29 RPS3 RPS3A RPS4X RPS5 RPS6 RPS7 RPS8 RPS9 RPSA RRBP1 RRP36 RSAD2 RSBN1L RSRC2 RTF1 RTN3 RTN4 RTP4 RUFY1 RUNX1 RUNX2 RUNX3 RYBP S100A10 S100A11 S100A12 S100A4 S100A6 S100A8 S100A9 S1PR1 SAFB SAFB2 SAP18 SARAF SAT1 SCAF8 SCAND1 SCARB2 SCML4 SCPEP1 SDC4 SDCBP SDF4 SEC11A SEC24A SEC61A1 SEC61B SEC61G SEC62 SECISBP2 SELENOF SELENOH SELENOK SELENOP SELENOW SELL SEM1 SEMA4A SEPTIN1 SEPTIN11 SEPTIN6 SEPTIN7 SEPTIN9 SERBP1 SERF2 SERP1 SERPINB1 SERPINB10 SERPING1 SERTAD1 SET SETD2 SETX SF3B1 SF3B5 SF3B6 SFPQ SFT2D1 SGK1 SH2D2A SH3BGRL3 SH3BP5 SH3GLB1 SHISA5 SHTN1 SIGLEC1 SIGLEC5 SIK1 SINHCAF SIRPA SIRT7 SKAP1 SKAP2 SKIL SLA2 SLBP SLC11A1 SLC15A3 SLC25A28 SLC25A3 SLC25A30 SLC25A36 SLC25A6 SLC2A3 SLC2A6 SLC38A2 SLC39A10 SLC39A8 SLC40A1 SLC43A2 SLC46A2 SLC46A3 SLC49A3 SLC4A7 SLC5A3 SLC71A2 SLC7A1 SLC7A11 SLC8A1 SLFN11 SLK SLPI SLTM SLU7 SMAD4 SMAD5 SMAP2 SMARCA2 SMARCA5 SMARCC1 SMARCE1 SMC3 SMC4 SMC5 SMC6 SMCHD1 SMDT1 SMG1 SMIM10L1 SMIM14 SNAI1 SNAP29 SNAPC1 SNRK SNRNP27 SNRNP70 SNRPB SNRPB2 SNRPC SNRPD2 SNRPD3 SNRPG SNRPN SNTB2 SNU13 SNX18 SNX2 SNX3 SOCS1 SOCS3 SOD1 SOD2 SON SOX4 SP140 SP3 SPAG7 SPAG9 SPCS1 SPCS2 SPCS3 SPEN SPIC SPOCK2 SPTBN1 SQLE SQOR SQSTM1 SREK1 SRGAP1 SRGN SRI SRP14 SRP19 SRPRB SRRM1 SRRM2 SRSF1 SRSF11 SRSF2 SRSF3 SRSF5 SRSF7 SS18L2 SSB SSBP4 SSH1 SSH2 SSR1 SSR2 SSR3 SSR4 SSU72 ST13 ST3GAL1 ST3GAL2 ST6GAL1 ST8SIA4 STAT1 STAT2 STING1 STIP1 STK10 STK17B STK38 STK38L STK4 STMN1 STUB1 STX11 STXBP1 SUCLG1 SUMO2 SUN2 SUPT20H SUPT4H1 SURF4 SUSD6 SVIL SYF2 SYNCRIP SYNE1 SYNE2 SYS1 SYTL3 TAB2 TACC1 TAF10 TAF1D TAF7 TAGAP TAGLN2 TALDO1 TARDBP TARS1 TBC1D23 TBC1D9 TBCA TBL1XR1 TBL2 TCEA1 TCF12 TCF25 TCIRG1 TCN1 TCP11 TDRD7 TEC TENT2 TENT4B TENT5A TERF2IP TESC TEX261 TFEC TGFB1 TGFBI TGFBR2 TGIF2 THBD THEMIS2 THOC2 THOC7 THRAP3 TIA1 TIAM1 TICAM1 TIMM10B TIMM8B TIMP1 TIPARP TKT TLCD2 TLE3 TLE4 TLE5 TLR2 TLR4 TM2D2 TM9SF2 TM9SF3 TMCO1 TMED4 TMEM123 TMEM140 TMEM154 TMEM156 TMEM258 TMEM47 TMEM50A TMEM50B TMEM87A TMF1 TMOD3 TMSB10 TMSB4X TMX4 TNF TNFAIP2 TNFAIP3 TNFAIP6 TNFAIP8 TNFRSF1B TNFSF10 TNFSF13B TNFSF9 TNIP1 TNPO1 TNRC6A TNRC6B TNS3 TOB2 TOMM20 TOMM22 TOP1 TOP2B TOPORS TOR4A TOX TOX4 TP53I11 TP53INP1 TPD52 TPI1 TPM3 TPM4 TPR TPT1 TRA2A TRA2B TRAF1 TRAF3 TRAF3IP3 TRAFD1 TRANK1 TRAPPC2L TRAPPC5 TRIB3 TRIM24 TRIM25 TRIM28 TRIM47 TRIM52 TRIO TRMT112 TRNT1 TRPV2 TSC22D2 TSC22D3 TSPAN13 TSPAN33 TSPO TTC14 TTC3 TUBA1A TUBA1B TUBA4A TUBB TUBB4B TULP4 TUT4 TVP23B TXLNG TXN TXNDC5 TXNIP TYROBP U2AF1 UBA52 UBB UBC UBE2A UBE2D2 UBE2D3 UBE2L3 UBE2S UBE2V1 UBL3 UBL5 UBN1 UBN2 UBQLN1 UBR2 UBR5 UBXN1 UBXN8 UCP2 UFC1 UGCG UGP2 UNC119 UNC93B1 UPP1 UQCR10 UQCRB URI1 USF2 USP1 USP16 USP18 USP22 USP25 USP34 UTRN UVRAG VAMP2 VAMP3 VAMP8 VAPB VASP VAT1 VAV1 VAV3 VBP1 VCAM1 VCP VCPIP1 VDAC1 VEGFA VIM VMA21 VPS26A VPS28 VPS36 VPS4B WAPL WARS1 WASF2 WASHC4 WBP1L WDR26 WDR74 WNK1 WSB1 WTAP WWOX WWP1 XPO1 XTBD1 YAE1 YBX1 YME1L1 YTHDC1 YWHAB YWHAE YWHAH YWHAQ ZBTB1 ZBTB10 ZBTB18 ZBTB20 ZBTB25 ZBTB33 ZBTB35 ZBTB38 ZBTB41 ZBTB44 ZC3H10 ZC3H11A ZC3H12A ZC3H12C ZC3H13 ZC3H14 ZC3H7A ZCCHC2 ZCCHC7 ZDHHC20 ZFAND2A ZFAND5 ZFAND6 ZFC3H1 ZFHX3 ZFP36 ZFP36L2 ZFP91 ZKSCAN1 ZMAT2 ZMIZ1 ZMYND11 ZNF148 ZNF207 ZNF24 ZNF251 ZNF263 ZNF276 ZNF277 ZNF281 ZNF292 ZNF609 ZNF622 ZNF644 ZNF706 ZNFX1 ZNRF1 ZNRF2

Column: pnas.2312150121.sd05.xlsx-Mono_Inf_Bys_Day5-The_DEGs_between_infected_monocytes_and_bystanders_in_Day5
Genes (892): ACIN1 ACOD1 ACOT13 ACSL4 ACSL5 ACTB ACTG1 ACTR2 ACTR3 ADGRE5 ADRM1 AFF4 AHCTF1 AHR AIF1 AKIRIN2 ALDH1L2 ALDH9A1 ALDOA ANKHD1 ANXA1 ANXA2 ANXA5 AOAH AP1S2 AP2S1 ARCN1 AREG ARF1 ARF4 ARF6 ARGLU1 ARHGAP17 ARHGAP30 ARHGDIB ARHGEF2 ARID4B ARL5B ARPC1B ARPC2 ARRDC3 ARRDC4 ASRGL1 ATF3 ATF4 ATG3 ATP1A1 ATP1B3 ATP2B1 ATP5F1A ATP5PB ATP5PO ATP6V1B2 ATP6V1E1 AZIN1 B3GNT2 BACH1 BAG3 BAZ1A BCAP31 BCAS2 BCL2A1 BCL2L11 BCLAF1 BHLHE40 BID BIRC3 BRD2 BRIX1 BTF3 BTG1 BTG2 BTG3 BZW1 C1QA C1QB C1QC C2 C3AR1 C5AR1 CAB39 CALM2 CAP1 CAPG CAPNS1 CAPZB CASP10 CASP8 CCDC25 CCDC59 CCDC88A CCND3 CCNG2 CCPG1 CCT3 CCT4 CCT8 CD14 CD163 CD164 CD300C CD44 CD47 CD52 CD55 CD63 CD74 CD83 CD86 CD99 CDADC1 CDC14A CDC26 CDKN1A CDKN1B CDV3 CEBPB CEBPD CEBPZ CEMIP2 CFD CFL1 CFLAR CHD1 CHD4 CHPT1 CHSY1 CIB1 CITED4 CLEC2B CLTA CLTC CMPK2 CMTM6 CNBP CNIH4 CNOT6L COPB1 CORO1A COTL1 COX5B COX6A1 COX6B1 COX6C COX7A2 COX7C CPEB2 CREM CRNKL1 CRYBG1 CSDE1 CSF1 CSF1R CSF2RA CSNK1A1 CSRNP1 CTSC CTSS CUL1 CXCL10 CXCL2 CYBA CYBB CYCS CYFIP1 CYLD CYTH1 CYTIP DAXX DAZAP2 DCUN1D3 DDIT4 DDX17 DDX3X DDX5 DDX60 DEGS1 DEK DHRS11 DHX58 DHX9 DNAJA1 DNAJA2 DNAJB6 DNAJC13 DNTTIP2 DOCK10 DOCK11 DOCK8 DTX3L DUSP1 DUSP2 ECE1 ECM1 ECPAS EEF1A1 EEF1B2 EEF2 EFR3A EGR2 EHBP1L1 EHD1 EHD4 EIF2S2 EIF2S3 EIF3A EIF3E EIF3G EIF3H EIF3J EIF3M EIF4A1 EIF4E EIF4G1 EIF4H ELF1 ELL2 ELOA ELOVL5 EMC8 EMILIN2 EMP3 ENO1 EP300 EPSTI1 ERBIN EREG ETF1 ETHE1 ETS2 ETV3 EWSR1 EZR F13A1 FAM111A FAM111B FAU FBXL5 FCF1 FCGR3A FCN1 FEM1C FERMT3 FGD4 FGR FH FKBP11 FKBP15 FKBP5 FLI1 FLII FLNA FNBP4 FOLR1 FOS FOSB FOSL2 FOXN2 FRG1 FTL FXR1 FXYD5 FYN FZD4 G0S2 G3BP1 G6PD GADD45B GAPDH GGTA1 GIMAP1 GIMAP4 GIMAP6 GIMAP7 GK GLRX GLS GLUD1 GLUL GMFG GNB2 GNG10 GPD2 GPI GPR137B GPR84 GPX1 GRB2 GRPEL1 GSPT1 GSR GTF2B GTF2F1 GYG1 H3-3A HBEGF HDGF HERC5 HERC6 HERPUD1 HIF1A HINT1 HK3 HLX HMCES HMGB2 HMGXB4 HNMT HNRNPA1 HNRNPA2B1 HNRNPAB HNRNPD HNRNPDL HNRNPF HNRNPH1 HNRNPK HNRNPL HNRNPM HNRNPU HSP90AA1 HSP90AB1 HSP90B1 HSPA4 HSPA5 HSPA8 HSPA9 HSPB1 HSPH1 ICAM1 ICOSLG ID2 IER3 IER5 IFI44L IFIH1 IFIT1 IFIT2 IFIT3 IFITM1 IFNAR1 IFNAR2 IFNGR1 IFNGR2 IFRD1 IK IL10 IL10RA IL17RA IL1A IL1B IL1R2 IL1RAP INSIG1 IQGAP1 IRAK2 IRF2BP2 IRF5 IRF7 IRF8 IRS2 ISG15 ISG20 ITGA5 ITGAL ITGAX ITGB2 ITM2B JAK1 JARID2 JDP2 JOSD1 JUN JUNB JUND KCNJ2 KCTD12 KDM6B KHSRP KIF5B KLF2 KLF3 KLF4 KMT2E KPNA2 KPNB1 KYNU LAP3 LAPTM5 LASP1 LCN2 LCP1 LCP2 LDHA LDLR LGALS8 LGALS9 LLPH LMO4 LPAR6 LRP10 LRRC8D LRRFIP1 LSP1 LTF LY6D LY86 LYN LYPLA1 LYZ MACROH2A1 MAFB MAP2K2 MAP2K3 MAP3K1 MAP3K2 MAP3K8 MAP4K4 MAP7D1 MAPK1IP1L MARCKS MARK3 MAT2B MATR3 MCL1 ME2 MED1 MED15 MED4 MEFV METRNL METTL23 MGAT1 MGST1 MIDN MITF MORC3 MORF4L1 MORF4L2 MOV10 MPP1 MSN MSRB1 MT-ATP6 MT-ATP8 MT-CO1 MT-CO2 MT-CO3 MT-CYB MT-ND1 MT-ND2 MT-ND3 MT-ND4 MT-ND5 MTCH2 MTDH MX1 MX2 MXD1 MYADM MYH9 MYL6 MYO1F NACA NAGK NAMPT NARS1 NBN NCF2 NCF4 NDEL1 NDUFA5 NDUFB4 NDUFB6 NDUFS2 NDUFS7 NFE2L1 NFE2L2 NFIL3 NFKB2 NFKBIA NFKBIE NFKBIZ NIBAN1 NIN NIPBL NLRP3 NME2 NMT1 NOCT NOL7 NOTCH2 NR4A2 NR4A3 NRG1 NRIP1 NT5C3A NUDT4 OAZ1 ODC1 OGDH OLFM1 OPTN OSBPL11 OSM OSTF1 PABPC1 PAIP2B PARP9 PCBP1 PCBP2 PCF11 PDE4B PEA15 PELI1 PFDN1 PFDN2 PFKFB3 PFKL PFN1 PGD PGK1 PGM2 PHACTR1 PHF11 PHF12 PHF20L1 PHLDA2 PI4K2B PICALM PILRA PIM3 PKM PLAGL2 PLAUR PLBD1 PLEC PLEK PLEKHA2 PLIN2 PLK3 PLXNC1 PML PNPLA8 PNRC1 PNRC2 POLR2K POMP PPA1 PPIF PPP1R12A PPP1R15A PPP1R15B PPP2R2A PPP4C PPP4R3A PRDM1 PRDM2 PRKCD PRPF40A PRR13 PRRC2C PRRG4 PSAP PSMA1 PSMA2 PSMA3 PSMA6 PSMB1 PSMB2 PSMB4 PSMC6 PSMD4 PSMD7 PSME2 PSTPIP2 PTBP3 PTGES3 PTGS2 PTMA PTPN1 PTPN12 PTPN18 PTPN6 PTPRC PURB RAB10 RAB14 RAB35 RAB5A RAB8B RAC1 RACK1 RAP1A RARA RASA3 RASGEF1B RASSF2 RB1CC1 RBBP6 RBM39 RBM4 RBM47 RBM5 RBSN REEP5 REL RESF1 REXO5 RGCC RGS19 RGS2 RHOB RHOG RHOH RIGI RIN3 RIPK1 RNF10 RNF149 RNF19A RNF19B ROGDI RP2 RPL10 RPL10A RPL11 RPL12 RPL13 RPL13A RPL14 RPL15 RPL17 RPL18A RPL19 RPL22L1 RPL23 RPL23A RPL24 RPL26 RPL26L1 RPL27 RPL27A RPL28 RPL3 RPL31 RPL32 RPL35 RPL36AL RPL37 RPL37A RPL38 RPL4 RPL6 RPL7A RPL8 RPL9 RPLP0 RPLP2 RPS10 RPS11 RPS12 RPS13 RPS14 RPS15 RPS16 RPS19 RPS23 RPS24 RPS25 RPS26 RPS27L RPS3 RPS4X RPS6 RPS8 RPSA RRBP1 RSAD2 RSRC2 RUNX1 S100A12 S100A4 S100A6 S100A8 S100A9 SAMSN1 SAP18 SARNP SASH3 SAT1 SCAF11 SEC23B SEC61B SELENOS SEPHS2 SERBP1 SERP1 SERPINB1 SERPINB10 SETX SF3B1 SF3B2 SFPQ SGK1 SH2B3 SH3BGRL3 SH3BP2 SIGLEC5 SIK1 SIRPA SLA SLC15A3 SLC16A6 SLC1A5 SLC25A28 SLC25A3 SLC25A5 SLC25A6 SLC2A3 SLC2A6 SLC38A2 SLC39A8 SLC3A2 SLC71A1 SLFN11 SLPI SMARCA5 SMARCE1 SMCHD1 SMIM3 SMNDC1 SNAI1 SNRNP200 SNRNP27 SNRPB2 SNRPD1 SNRPD2 SNRPD3 SNU13 SNW1 SNX18 SNX2 SNX6 SOCS3 SOD2 SON SP140 SP3 SPCS3 SPI1 SPSB1 SPTLC2 SQOR SRGN SRP19 SRRM1 SRRM2 SRSF10 SRSF2 SRSF3 SRSF5 SSB SSH1 SSR1 SSR3 STAT1 STAT2 STK17A STK17B STK4 STX11 SULT1A3 SUSD6 SYAP1 SYF2 SYS1 TAGAP TAGLN2 TALDO1 TAOK3 TARS1 TAX1BP1 TBC1D1 TBL2 TBXAS1 TCIRG1 TEC TENT5A TENT5C TERF2IP TET2 TFEC TFIP11 TGFB1 TGM3 TGOLN2 THBD THBS1 THEMIS2 THOC7 TICAM1 TIMP1 TIMP2 TIPARP TKT TLE3 TLN1 TLNRD1 TLR2 TLR4 TLR8 TM9SF2 TMBIM6 TMEM59 TMSB10 TMSB4X TNF TNFAIP2 TNFAIP3 TNFAIP8 TNFRSF1B TNFSF10 TNFSF9 TNIP1 TOP1 TOPORS TOX4 TPM3 TPM4 TPR TPST1 TPT1 TRA2A TRA2B TRANK1 TRIB1 TSC22D2 TSPAN13 TSPO TUT7 TXNRD1 TYROBP U2AF1 U2SURP UBA1 UBA52 UBB UBE2N UBN1 UCP2 UGCG UNC93B1 UPP1 USP15 USP9X VAPB VAT1 VCAN VCP VDAC2 VHL VIM VSIR WAPL WARS1 WAS WDR1 WDR43 WSB1 WTAP WWP1 YBX3 YTHDC1 YTHDF3 YWHAB YWHAE YWHAQ YWHAZ YY1 ZBTB7A ZC3H11A ZC3H12A ZC3H15 ZCCHC2 ZFAND5 ZFP36 ZFP36L1 ZFP36L2 ZNF706 ZNFX1 ZRANB2 ZYX

Column: pnas.2312150121.sd05.xlsx-Mono_Inf_Bys_Day7-The_DEGs_between_infected_monocytes_and_bystanders_in_Day7
Genes (1233): AAMP ACIN1 ACOD1 ACOT13 ACOX1 ACP2 ACSL4 ACSL5 ACTB ACTG1 ACTR2 ACTR3 ADAR ADGRE5 ADNP ADRM1 AGFG1 AHR AHSA1 AIF1 AKAP13 AKIRIN2 ALDH2 ALDOA ALOX5AP ALYREF AMD1 ANG ANKHD1 ANKRD49 ANXA1 ANXA11 ANXA2 ANXA5 ANXA7 AP2S1 APBB1IP AREG ARF1 ARF3 ARF4 ARF6 ARGLU1 ARHGAP45 ARHGDIB ARHGEF2 ARID1A ARID4A ARL5B ARL8B ARPC1B ARPC2 ARPC3 ARPC4 ARRB2 ARRDC3 ARRDC4 ASRGL1 ATAD2 ATF3 ATF4 ATG3 ATP5F1A ATP5F1C ATP5F1E ATP5IF1 ATP5MC3 ATP5MK ATP5PB ATP5PD ATP5PF ATP5PO ATP6V0B ATP6V0C ATP6V1B2 ATP6V1E1 ATP6V1F AUP1 AURKAIP1 AZIN1 AZU1 B2M B3GNT2 B3GNT5 B4GALT1 BACH1 BAG3 BAZ1A BAZ2A BCAP31 BCAS2 BCL2A1 BCL2L11 BCLAF1 BHLHE40 BID BIN2 BIRC3 BNIP2 BNIP3L BORCS5 BRD2 BRD4 BRI3 BRIX1 BTF3 BTG1 BTG2 BTG3 BUD31 BZW1 C3AR1 C5AR1 CACYBP CALM1 CALM2 CAP1 CAPG CAPNS1 CAPRIN1 CARD6 CARHSP1 CASP1 CBX3 CCAR1 CCDC25 CCDC59 CCDC69 CCDC88A CCND3 CCNDBP1 CCNI CCNK CCPG1 CCR1 CCT2 CCT3 CCT4 CCT5 CCT7 CCZ1 CD14 CD163 CD164 CD44 CD47 CD48 CD52 CD53 CD55 CD63 CD99 CDC26 CDC42 CDC42SE1 CDC5L CDKN1A CDKN1B CDV3 CEBPB CEBPD CEBPG CEBPZ CENPX CERS2 CFL1 CFLAR CGGBP1 CHCHD1 CHCHD2 CHCHD5 CHD1 CHI3L1 CHIC2 CHIT1 CHPT1 CHSY1 CIB1 CIRSR CISD2 CITED4 CKAP4 CLEC2B CLEC2D CLK1 CLK4 CLTA CMKLR1 CMPK2 CNDP2 CNIH4 CNOT6L COMMD3 COPS9 CORO1A COTL1 COX5B COX6A1 COX6B1 COX6C COX7A2 COX7C COXFA4 CPSF6 CREM CRKL CRLF3 CS CSE1L CSF1R CSF2RA CSF2RB CSF3R CSNK1A1 CSNK2A1 CSNK2B CTR9 CTSC CTSS CUL1 CUL3 CWF19L1 CXCL2 CXCL8 CYBA CYBB CYCS CYLD CYSTM1 CYTIP DARS1 DBNL DCAF8 DCUN1D3 DDA1 DDIT4 DDOST DDX1 DDX17 DDX24 DDX39A DDX3X DDX5 DDX60 DEGS1 DEK DERL1 DERL2 DHRS11 DHRS3 DHX36 DHX58 DHX9 DIAPH1 DNAJA1 DNAJA2 DNAJB1 DNAJC13 DOCK10 DOCK11 DOCK2 DOCK8 DTX3L DUSP1 DUSP11 DUSP2 DUT DYNC1I2 DYNC1LI1 DYNLL1 DYNLT1 E2F2 EAPP ECE1 ECM1 EEF1A1 EEF1B2 EEF2 EGR1 EHD1 EIF1 EIF2S1 EIF2S2 EIF3A EIF3E EIF3G EIF3H EIF3L EIF3M EIF4A1 EIF4A3 EIF4E EIF4EBP1 EIF4G2 EIF5 EIF5A EIF6 ELF1 ELL2 ELOA ELOB ELOC EMD EMILIN2 EMP3 ENO1 EP300 EPSTI1 ERBIN ERH ESD ESRRA ETHE1 ETS2 ETV3 EVI2B EWSR1 EZR F13A1 FAH FAM111A FAM111B FAM76A FAU FBXL5 FCER1G FCF1 FCGR3A FCN1 FEM1C FERMT3 FES FGD4 FGR FIS1 FKBP11 FLI1 FLNA FLOT1 FOLR1 FOS FOSB FOSL2 FOXN2 FRG1 FTH1 FURIN FXR1 FXYD5 FZD4 G0S2 G3BP1 GABARAP GADD45A GALK1 GAPDH GGNBP2 GGPS1 GIMAP1 GIMAP4 GIMAP6 GIMAP7 GLIPR1 GLIPR2 GLRX GLRX2 GLUD1 GLUL GMFG GMNN GNAI2 GNB2 GNG10 GNG11 GNG5 GPI GPR27 GPR84 GPS2 GPX1 GRB2 GRPEL1 GSN GTF2B GTF2F1 GYG1 H2AZ1 H3-3A HBEGF HCK HCLS1 HDAC1 HDGF HECTD1 HERC5 HERPUD1 HIF1A HIGD2A HIKESHI HINT1 HK3 HLX HMGB1 HMGB2 HMGN2 HMGN3 HMOX1 HNMT HNRNPA0 HNRNPA1 HNRNPA2B1 HNRNPAB HNRNPC HNRNPD HNRNPDL HNRNPF HNRNPH1 HNRNPK HNRNPL HNRNPLL HNRNPM HNRNPU HNRNPUL1 HSBP1 HSH2D HSP90AA1 HSP90AB1 HSP90B1 HSPA4 HSPA5 HSPA8 HSPB1 HSPE1 HSPH1 ID2 IER2 IER3 IER5 IFI44 IFI44L IFI6 IFIT1 IFIT3 IFITM1 IFITM3 IFNAR2 IFNGR1 IK IL10 IL10RA IL17RA IL1A IL1B IL1R2 IL1RAP IL4R ILF2 INSIG1 IQGAP1 IRF1 IRF2BP2 IRF2BPL IRF5 IRF7 IRF8 IRS2 ISCA1 ISG15 ISG20 IST1 ITGB1 ITGB2 ITGB7 ITM2B ITPK1 ITSN2 IWS1 JAK1 JAK2 JARID2 JDP2 JOSD1 JPT1 JUN JUNB JUND KCNJ2 KDM1B KDM6B KIF5B KIN KLF2 KLF3 KLF4 KLF6 KLHL15 KPNA2 KPNA4 KRTCAP2 KYNU LAMTOR1 LAMTOR2 LAMTOR3 LAP3 LAPTM4A LAPTM5 LARP1 LASP1 LAT2 LBR LCN2 LCP1 LCP2 LDHA LEPROTL1 LFNG LGALS3BP LGALS8 LGALS9 LITAF LLPH LMNB1 LMO4 LPAR6 LRP10 LRRFIP1 LSM12 LSM2 LSM5 LSM6 LSM8 LSP1 LTBR LTF LYN LYPLA1 LYZ MACF1 MACROH2A1 MAFB MANSC1 MAP1LC3B MAP2K2 MAP2K3 MAP3K1 MAP3K8 MAP4K4 MAP7D1 MAPK14 MAPK1IP1L MARCKS MAT2B MCEMP1 MCL1 MCM3 MEA1 MED10 MED13 MED4 MED6 MEFV MESD METRNL METTL23 MGAT1 MGST1 MID1IP1 MIDN MKNK2 MOB3A MOB4 MORC3 MORF4L1 MPC2 MPP1 MRPL15 MRPL17 MRPL32 MRPL41 MRPL42 MRPL52 MRPL57 MRPL58 MRPS18A MRPS18C MRPS24 MRPS5 MRPS6 MS4A7 MSRB1 MT-CYB MTCH1 MTCH2 MTDH MVP MX1 MX2 MXD1 MYADM MYC MYCBP2 MYH9 MYL6 MYO1F N4BP1 NACA NACC1 NAGK NAMPT NBN NCF2 NCF4 NCKAP1L NDEL1 NDFIP1 NDUFA1 NDUFB1 NDUFB10 NDUFB11 NDUFB2 NDUFB3 NDUFB4 NDUFB6 NDUFB7 NDUFB8 NDUFB9 NDUFC2 NDUFS3 NDUFS7 NDUFV2 NECAP2 NELFE NFAM1 NFE2 NFE2L1 NFE2L2 NFE2L3 NFIL3 NFKBIA NFKBID NFKBIZ NFU1 NHERF1 NIBAN1 NIFK NIN NIPBL NLRP3 NME2 NMT1 NOCT NOL7 NOP10 NR4A2 NRG1 NRIP1 NRP1 NSRP1 NT5C3A NUDT4 NUP50 OAS2 OAZ1 ODC1 OLFM1 ORMDL2 OSBPL11 OSM OSTF1 PA2G4 PABPC1 PAFAH1B1 PAIP2 PAIP2B PAK2 PAPOLG PARK7 PARP9 PARVG PBRM1 PCBP1 PCF11 PCMT1 PCNA PCNP PDCD10 PDCD6 PDE4B PDXK PEDS1 PELI1 PET100 PFDN1 PFDN2 PFN1 PGD PGK1 PGLS PGM2 PHACTR1 PHF11 PHF20L1 PHF5A PHLDA2 PICALM PILRA PIM1 PIM3 PKM PLAGL2 PLAUR PLBD1 PLEC PLEK PLEKHA2 PLIN2 PLK3 PLP2 PLXNC1 PML PMS2 PNKD PNPLA6 PNPLA8 PNRC1 PNRC2 POLR1D POLR1E POLR1F POLR2A POLR2K POMP POR PPIG PPP1R12A PPP1R15A PPP1R9B PPP2R2A PPP2R3C PPP2R5A PPP4R3A PRAM1 PRDM2 PRDX1 PRICKLE4 PRKCD PRPF38B PRPF40A PRPSAP2 PRR13 PRRC2C PRRG4 PSAP PSMA1 PSMA2 PSMA3 PSMA5 PSMA6 PSMA7 PSMB1 PSMB2 PSMB3 PSMB4 PSMB6 PSMB9 PSMC1 PSMD1 PSMD11 PSMD12 PSMD14 PSMD4 PSMD6 PSMD7 PSMD8 PSME1 PSME2 PSTPIP2 PTBP1 PTBP3 PTGES3 PTGS2 PTMA PTP4A1 PTP4A2 PTPN1 PTPN12 PTPN18 PTPN2 PTPN6 PTPRC PTPRE PTS PUF60 PURB RAB10 RAB11B RAB14 RAB2A RAB35 RAB5A RAB5C RAB7A RAB8B RABAC1 RAC1 RACK1 RAD21 RAD23B RAMP2 RAP1B RARA RARS1 RASA3 RASGEF1B RASSF1 RB1CC1 RBM15 RBM18 RBM27 RBM39 RBM42 RBM47 RBM5 RBM8A RBMX RBSN RBX1 RCSD1 REEP5 REL RESF1 RETN REXO5 RGCC RGS10 RGS19 RGS2 RHOB RHOG RHOH RHOQ RIGI RIN3 RIPOR2 RNASE6 RNASEK RNF13 RNF130 RNF149 RNF181 RNF19B RNH1 RNPC3 RNPEP ROCK1 ROGDI ROMO1 RP2 RPIA RPL10 RPL11 RPL12 RPL13 RPL13A RPL14 RPL15 RPL18A RPL19 RPL23 RPL24 RPL26 RPL26L1 RPL27 RPL27A RPL28 RPL29 RPL30 RPL31 RPL32 RPL34 RPL35 RPL35A RPL36 RPL36AL RPL37 RPL37A RPL38 RPL39 RPL4 RPL6 RPL7A RPL7L1 RPL8 RPL9 RPLP0 RPLP2 RPS10 RPS12 RPS13 RPS14 RPS15A RPS16 RPS17 RPS20 RPS21 RPS23 RPS24 RPS25 RPS26 RPS27 RPS27A RPS27L RPS28 RPS29 RPS3 RPS3A RPS6 RPS6KA1 RPS7 RPS8 RPS9 RPSA RRBP1 RSL1D1 RSRC2 RTN4 RTP4 RWDD1 S100A11 S100A12 S100A6 S100A8 S100A9 SAFB SAFB2 SAMSN1 SAP18 SAR1A SAR1B SARNP SAT1 SCAF11 SCAMP3 SCAND1 SDCBP SEC11A SEC61B SEC62 SELENOK SELENOW SELL SELPLG SEM1 SEPHS2 SEPTIN7 SERBP1 SERF2 SERP1 SERPINB1 SERPINB10 SET SETX SF3A1 SF3B1 SF3B2 SF3B5 SFPQ SGK1 SH3BGRL3 SH3BP2 SHOC2 SIAH1 SIK1 SIPA1 SIRPA SLA SLC11A1 SLC15A3 SLC16A3 SLC1A5 SLC22A5 SLC25A3 SLC25A5 SLC25A6 SLC2A3 SLC38A2 SLC39A8 SLFN11 SLPI SLTM SLU7 SMAD4 SMARCA4 SMARCA5 SMARCE1 SMC4 SMCHD1 SMNDC1 SNAI1 SNAP29 SNRNP200 SNRNP27 SNRPB SNRPB2 SNRPC SNRPD1 SNRPD2 SNRPD3 SNRPG SNU13 SNW1 SNX18 SNX2 SNX6 SOCS1 SOCS3 SOD2 SON SP140 SP3 SPCS3 SPI1 SPTBN1 SQOR SQSTM1 SRGN SRI SRP19 SRPK1 SRRM1 SRRM2 SRSF1 SRSF10 SRSF2 SRSF3 SRSF5 SRSF7 SSB SSH1 SSR1 SSR3 SSU72 ST8SIA4 STAG2 STAT1 STAT2 STK17A STK17B STMN1 STX11 STXBP2 SUB1 SUGT1 SULT1A3 SUMO2 SUPT4H1 SUSD6 SUZ12 SYF2 SYK SYS1 TAF10 TAF1D TAGAP TAGLN2 TALDO1 TAOK3 TAP1 TARDBP TARS1 TAX1BP1 TBL2 TCEA1 TCIRG1 TCP1 TCP11L2 TENT4B TENT5A TENT5C TET2 TFEC TFIP11 TGFB1 TGM3 TGOLN2 THBD THBS1 THEMIS2 THOC2 THOC7 TIAL1 TIMM8B TIMP1 TIMP2 TIPARP TKT TLE3 TLN1 TLNRD1 TLR2 TLR4 TLR8 TM9SF2 TM9SF3 TMBIM6 TMCO1 TMED9 TMEM205 TMEM243 TMEM50A TMEM50B TMEM59 TMSB10 TMSB4X TNFAIP2 TNFAIP3 TNFAIP8 TNFRSF1A TNFRSF1B TNFSF13B TNFSF9 TOB2 TOMM20 TOMM22 TOP1 TOP2B TOR1AIP1 TOX4 TPI1 TPM3 TPM4 TPR TPST1 TPT1 TRA2A TRA2B TRAPPC4 TRIB1 TRMT112 TRNT1 TSC22D2 TSPAN13 TSPO TTC1 TUBA1B TUBB TWF2 TXN TXNIP TXNRD1 TYROBP U2AF1 U2SURP UBA52 UBB UBC UBE2B UBE2D3 UBE2G1 UBE2L3 UBE2N UBE2V1 UBL5 UBN1 UBXN8 UCP2 UFM1 UGCG UGP2 UNC93B1 UPP1 UQCR10 UQCRB USP10 USP15 USP16 USP3 USP7 USP9X UTP23 VAMP8 VAPB VASP VAT1 VCAN VDAC2 VEZF1 VHL VIM VPS35 VPS54 VSIR WAC WAPL WBP11 WBP1L WBP2 WDR1 WDR43 WSB1 WTAP XKR8 XPO1 YBX1 YPEL3 YTHDF2 YWHAB YWHAE YWHAG YWHAQ YWHAZ YY1 ZBTB7A ZC3H11A ZC3H12A ZC3H15 ZC3H4 ZC3H7A ZCCHC2 ZCCHC8 ZCRB1 ZFAND5 ZFP36 ZFP36L1 ZFP36L2 ZFP91 ZNF207 ZNF511 ZNF644 ZNF706 ZNFX1 ZRANB2 ZYX
